Paper: PMC5563900
Source: Rummagene, which extracts columns of genes from supplementary tables. Genes are given as human symbols even where the study used another organism, and not in the table's order.

Column: 12864_2017_3996_MOESM2_ESM.xlsx-DE_genes-Differentially_expressed_and_translated_genes_and_genes_with_differential_translation_efficiency
Caption: DEGs and DTGs were detected at the later time points (Additional file 1 Figure S**2**)  Data 1. Differentially expressed and translated genes and genes with differential translation efficiency. (XLSX 28 kb)
Genes (90): ALDH1B1, ANKRD1, ATF3, BCAR1, BCL6, BDNF, BHLHE40, CCL2, CCN1, CCN2, CDKN1A, CDKN1B, CDKN3, CENPA, CSRNP1, CXCL8, DAPK3, DDIT3, DEPDC1, DNAJB1, DUSP1, DUSP4, DUSP5, DUSP8, EGR1, ERRFI1, F3, FHL2, FILIP1L, FOSL1, GADD45A, GADD45B, HBEGF, HERPUD1, ID1, IER2, IER3, ITPRIP, JUN, JUNB, KCNJ13, KCTD11, KLF10, KLF16, KLF2, KLF6, KLF7, LBH, LDLR, LIF, MAFF, MAFG, MAP2K3, MCL1, MIDEAS, MIDN, MNT, MYC, NAB2, NOCT, NPPB, OTX2, PHLDA2, PLK3, PPP1R15A, PPP1R3B, PXDC1, RASGEF1C, RHOB, RND3, SERPINE1, SERTAD1, SLC20A1, SLC20A2, SLC30A1, SMAD7, SPHK1, SPOCD1, SPRY2, SRF, THBS1, TIPARP, TNFRSF12A, TRAF4, TUFT1, TXNIP, VEGFA, VMP1, WEE1, ZYX

Column: 12864_2017_3996_MOESM2_ESM.xlsx-DE_genes-Unnamed_1
Genes (128): ADAMTS1, AKAP12, ANKRD1, ATF3, ATF4, BCL6, BHLHE40, BRIX1, C1orf35, CCDC112, CCL2, CCN1, CCN2, CD151, CD81, CDC20, CDC42SE1, CKS1B, CXCL8, CYCS, DDIT3, DDIT4, DUSP1, DUSP5, EGR1, EIF1, EIF3J, EIF4B, ERRFI1, F3, FAM133B, FAM32A, FGF5, FILIP1L, FOSL1, FRG1, GADD45A, GADD45B, GBP1, GPATCH4, GPRC5B, H2AZ1, H2BC26, H4C11, HES1, HMGN5, HMGXB4, ID1, IER2, IER3, IER5, IGBP1, ITGB5, JUN, JUNB, KLF10, KLF6, LDLR, LTV1, LUC7L3, MCL1, MED18, METAP2, MIS12, MT-CO2, MT-ND2, MT-ND3, MT-ND6, MYC, NEXN, NFKBIA, NICOL1, NOB1, NOCT, NOP53, NOP58, PABPC1, PDAP1, PGAM1, PHLDA2, PIEZO1, PIN4, PNISR, POLR1D, POLR1G, PPIG, PPP1R15A, PPP1R15B, PPP1R3B, PRELID1, PTMA, PTMS, RANGRF, RHOB, RND3, RPL12, RPL14, RPL24, RPL3, RPL5, RPL7, RPL7L1, RPL8, RPL9, RPS15, RPSA, RRS1, SACK1D, SERPINE1, SIGMAR1, SLC30A1, SLC41A2, SNAPC1, SREK1IP1, SUCLG1, SYF2, TIPARP, TMEM18, TSPAN4, TTC1, TUFT1, TXNIP, UBE2S, WEE1, XBP1, YBX1, YWHAE, ZFP36L1

Column: 12864_2017_3996_MOESM2_ESM.xlsx-DE_genes-Unnamed_2
Genes (408): ABCA2, ABCA3, ABHD8, ACD, ACYP1, ADCY3, ADM, AJUBA, AKAP9, AKR7A2, ALDH16A1, ANAPC2, ANKRD12, ANKRD26, ANP32B, ANP32E, ANTKMT, ARB2A, ARID4A, ARID4B, ARL6IP4, ASPM, ASXL2, ATF3, ATF4, ATP6V0C, AZI2, B3GAT3, BAZ1A, BCCIP, BRAT1, BRIX1, BRWD1, BUD13, C12orf75, C17orf75, C18orf32, C1orf35, C1orf52, C3orf38, CBX3, CCDC112, CCDC138, CCDC18, CCDC34, CCDC91, CD151, CD47, CD81, CDH24, CDK11A, CDK2AP2, CDKN3, CDR2L, CDS2, CENPC, CENPE, CENPH, CENPQ, CENPW, CEP152, CEP290, CEP295, CEP57, CEP70, CETN2, CHAC2, CKS1B, CLCN7, CLDN11, CNKSR3, COMTD1, COX14, CPAP, CPE, CRB2, CRTC2, CSTF3, CWC25, CYSRT1, CYSTM1, D2HGDH, DAPK3, DBT, DCK, DEK, DERL1, DGCR6L, DHCR7, DMAC1, DNA2, DNAJC1, DYNC2I1, DZIP1, DZIP3, ECHDC3, EEF1G, EID3, EIF3E, EIF4B, EIF5B, ELOF1, ENDOG, ERCC5, EVA1B, EZH2, FAM133B, FAM216A, FAM32A, FBXW5, FERRY3, FN1, FOLR3, FOXQ1, FRA10AC1, FRG1, FTH1, FTL, FZR1, G6PC3, GAMT, GCC2, GIGYF2, GIPC1, GLIPR1, GLMP, GLRX2, GNG5, GNPTG, GOLGA4, GPATCH1, GPATCH4, GPC1, GPRC5B, GRIK5, GRK6, GSN, GSTM1, GTF2E1, H2BC21, H3-3A, H3C13, H4C11, H4C5, HDDC3, HINT2, HMGN3, HMGN5, HMGXB4, HMOX1, HSCB, HSD17B14, HSD3B7, HSPBP1, ICMT, IFITM2, IFITM3, IGBP1, IGSF8, INO80B, INTS1, ISG15, ITPA, KAT5, KBTBD11, KHNYN, KIAA1586, KIAA2013, KIF20B, KIF3C, KLF2, KNOP1, KRAS, KRCC1, LAMTOR4, LOXL1, LRRC61, LSM5, LUC7L3, MAN2A2, MBD4, MCUB, MED16, MED18, MED19, MED20, MEGF6, MESD, METAP2, MEX3D, MIDN, MLF1, MMP15, MNS1, MRPL1, MRPL49, MRPL55, MRPS26, MRPS33, MT-CO2, MT-CYB, MT-ND3, MT-ND6, MT1X, MTIF3, MTRES1, MYADM, N4BP2L2, NABP1, NACC1, NAE1, NAP1L1, NDUFA11, NDUFC1, NEIL3, NEXN, NHSL3, NKAP, NOB1, NOP53, NOP58, NPRL2, NSA2, NSMCE2, NSRP1, NT5C3A, NUDT16L1, NUDT2, NUP62, OAF, OFD1, ORMDL3, OST4, OSTC, PABPC1, PAGR1, PARD6A, PCNX3, PDAP1, PERP, PEX10, PEX2, PFDN4, PGAM1, PHF14, PHF3, PHF6, PIEZO1, PIGY, PITPNM1, PKMYT1, PKN3, PLEKHG4, PLK4, PLSCR1, PLXNA1, PMVK, PNISR, PNPLA8, POLD3, POLR1D, POLR3D, POLR3K, POP5, PPIG, PPP1R15A, PRIMPOL, PSIP1, PSMD7, PTGES2, PTMA, PTMS, PTP4A2, PTX3, PUS7L, PUSL1, PVR, RASSF7, RBM34, REX1BD, RGMB, RGS10, RILPL2, RNF208, RNF26, RPL12, RPL14, RPL22, RPL24, RPL26L1, RPL3, RPL31, RPL37, RPL41, RPL5, RPL6, RPL7, RPL8, RPL9, RPS15, RPS20, RPS23, RPS29, RPS6, RPSA, RSAD1, RSF1, RSRC1, RSRC2, RTF1, RTL8A, RWDD1, RYK, SBF1, SCARA3, SCO2, SEMA5A, SERPINB7, SGSM3, SH3GL1, SHISA4, SIGMAR1, SIVA1, SKA3, SLC41A2, SLC61A1, SMC4, SMIM15, SMPD4, SNAPC1, SNIP1, SNX4, SOD3, SOX4, SPHK1, SPOCD1, SPRYD4, SRC, SREK1IP1, SRP19, SRP72, STC2, SUCLG1, SURF1, SWI5, SZRD1, TAF1D, TAF3, TBL3, TCEAL4, TCEAL8, TCEAL9, TFB1M, THAP1, THAP5, THOC2, TIGD1, TIMM29, TIMM8B, TIMP1, TIMP3, TIPIN, TLK1, TMED1, TMEM18, TOMM40, TOPORS, TPRKB, TPT1, TRAPPC5, TREX1, TRIM47, TRMT11, TRUB2, TSPAN4, TSPO, TTC1, TTC14, TTC9C, TTYH3, UBE2A, UBE2S, UBTD1, UNC13D, UPF2, VAC14, VAMP7, VASN, VPS4A, WASL, XPA, YAE1, YBX1, YBX3, YIPF1, YOD1, YWHAE, ZBED5, ZBTB1, ZCCHC17, ZFAND1, ZMYM1, ZNF148, ZNF267, ZNF277, ZNF503, ZNF511, ZNF654

Column: 12864_2017_3996_MOESM2_ESM.xlsx-DE_genes-Unnamed_3
Genes (195): ACKR3, AKAP12, ALDH1B1, ANKRD1, ARAP2, ARL6IP1, ASPM, ATF3, ATF4, AURKA, BAIAP2, BCAR1, BCAR3, BCOR, BDNF, BHLHE40, BMP4, CALD1, CBX4, CCL2, CCN1, CCN2, CCNA2, CDC42SE1, CDKN1B, CEBPB, CEBPG, CEP170B, CHIC2, CHST3, CHSY1, CKAP2, CKAP2L, CLCF1, CNN2, CREB5, CRY1, CSRNP1, CXCL8, CYP1B1, CYSRT1, DAPK3, DDIT3, DDIT4, DMRTA1, DNAJB11, DOT1L, DUSP1, DUSP5, EFNB2, ENC1, EPHA2, ERF, ERRFI1, ETS1, F3, FAM111B, FBXO34, FEM1B, FERMT2, FGF5, FHL2, FILIP1L, FOSL1, FOSL2, FOXN2, FSTL3, GADD45A, GADD45B, GLIPR1, GPSM2, GTPBP4, HBEGF, HERPUD1, HES4, HJURP, HKDC1, HSPA5, HYOU1, ID1, IER2, IER3, IGFBP3, ITGB3, ITPRIP, JUNB, JUND, KCTD11, KDM6B, KIF14, KIF20B, KLF10, KLF16, KRT13, KRT33B, LBH, LDLR, LIF, LURAP1L, MAFF, MAFG, MANF, MAP2K3, METRNL, MIDEAS, MIDN, MIS12, MIS18BP1, MITF, MNT, MTHFD2, MYADM, MYC, NAB1, NAB2, NFIL3, NFKB1, NFKBIA, NFYA, NOCT, NPPB, NSMCE3, NUAK2, OTX2, PARD6B, PHLDA2, PISD, PLAU, PLAUR, PLEC, POLR1G, PPP1R15A, PPP1R3B, PPRC1, PSAT1, PTX3, PVR, PXDC1, RAB23, RAPH1, RASGEF1C, RND3, RNF19A, RRP1, RRS1, SACK1D, SACK1G, SAMD4A, SDC4, SDF2L1, SEMA7A, SERPINE1, SERTAD1, SERTAD2, SESN2, SETX, SIRPA, SLC20A1, SLC20A2, SLC30A1, SLC3A2, SLC5A3, SLC7A1, SLC7A5, SMAD7, SPHK1, SPOCD1, SPSB1, SRF, STC2, STK40, TENT5A, TGFB2, THBS1, TIPARP, TNFRSF12A, TRIB3, TRIM47, TTK, TUBB3, TUFT1, UAP1, UBALD2, UGDH, USP36, VASN, VCL, VEGFA, VMP1, WARS1, WDR4, XBP1, YRDC, ZFP36L1, ZYX

Column: 12864_2017_3996_MOESM2_ESM.xlsx-DE_genes-Unnamed_4
Genes (183): AKAP12, ALDH1B1, ANKRD1, ASF1B, ASNS, ATF3, ATF4, AZIN1, B3GNT2, BCAR3, BHLHE40, BMP4, BRD8, CCDC112, CCDC51, CCDC59, CCL2, CCN1, CCN2, CDC20, CDC25B, CDC42SE1, CDK7, CDKN1B, CEBPB, CHIC2, CNN2, COQ10B, CXCL8, CXCR4, CYP20A1, DDIT3, DDIT4, DDX21, DDX5, DMRTA1, DNAJB1, DRAM1, DUSP1, DUSP10, EDN2, EIF1, EIF1B, EIF3J, EIF4B, ENC1, ERRFI1, ETS1, ETS2, F3, FAM133B, FERMT2, FGF5, FHL2, FILIP1L, FOSL1, FRG1, FZD2, GADD45A, GADD45B, GBP1, GLIPR1, GPATCH4, GPRC5B, H2AX, H3C6, H4C1, H4C11, HBP1, HERPUD1, HES1, HJURP, HSPA5, IER2, IER3, IFIT1, IL18, INO80B, ITGB5, JUNB, JUND, KLF10, KRT33B, LBH, LLPH, LTV1, LURAP1L, LYAR, MAK16, MANF, MAP2K3, MB21D2, MED19, MIS12, MSANTD3, MT-ATP8, MTHFD2, MYADM, NAB2, NEXN, NFE2L2, NFIL3, NFKBIA, NFYA, NIFK, NOCT, NOP58, NR2F1, OTX2, PABPC1, PAK1IP1, PARD6B, PHLDA2, PLAU, PLAUR, PLK1, PNISR, PNO1, POLH, POLR1G, POLR3D, PPP1R15A, PPP1R15B, PPP1R3B, PTX3, PXDC1, RAB23, RAPH1, RBX1, RIOK1, RND3, RNF19A, RPL12, RPL13A, RPL14, RPL23, RPL26, RPL28, RPL3, RPL32, RPL39, RPL7, RPP38, RPS12, RPS20, RPS23, RPS27, RRS1, SACK1D, SDF2L1, SELENOK, SELENOS, SEMA7A, SERPINE1, SKIL, SLC20A1, SLC25A32, SLC30A1, SNAPC1, SPC24, SPHK1, SREK1IP1, TAF13, TAF1D, TIGAR, TIPARP, TMEM160, TNFRSF12A, TPT1, TUFT1, UAP1, UGDH, UTP3, VCL, WDR43, XBP1, YBX1, ZBTB1, ZFP36L1, ZNF121, ZNF800, ZSWIM6, ZYX

Column: 12864_2017_3996_MOESM2_ESM.xlsx-DE_genes-Unnamed_6
Genes (210): AARS1, ABHD5, AHDC1, AKAP12, ALDH1B1, ARAP2, ASNS, ASPM, ATF4, ATG2A, ATP2A2, ATP2B1, B4GALT1, BHLHE40, BMP4, BNC2, BRD8, CALD1, CCL2, CDC42SE1, CDK2AP2, CEBPB, CEBPG, CENPE, CHST3, CLDN1, CNN2, CREB5, CRELD2, CRY1, CSGALNACT2, CSRNP1, CXCL8, DAW1, DDIT3, DDX21, DENND2A, DHRS3, DIO2, DLGAP5, DMRTA1, DNAJB11, DNAJB9, DNAJC3, DRAM1, DUSP1, DUSP10, DUSP5, E2F7, EHD4, ENAH, ERCC6, ERRFI1, ETS1, ETS2, F3, FAM107B, FEM1B, FGF2, FGF5, FHL2, FILIP1L, FN1, FOSL1, FST, FSTL3, FZD2, GJA1, GLIPR1, GOT1, GPR176, GPRC5A, GTPBP2, H2AC15, HEG1, HERPUD1, HES4, HK2, HKDC1, HSP90B1, HSPA5, HYOU1, ICAM1, ID3, IGFBP3, INCENP, ITGB3, ITPRIP, JUNB, KANK2, KCTD11, KCTD8, KIF20A, KLHDC8B, KRT33B, KRT34, LBH, LDB1, LHX2, LIF, LURAP1L, MAB21L1, MAFF, MAK16, MANF, MAP1LC3B, MAP2K3, MAT2A, MEF2A, MEGF9, MICAL2, MRPS6, MT-ND6, MTHFD1L, MTHFD2, MYADM, MYO18A, NAMPT, NDC80, NFIL3, NFKB1, NFKB2, NFKBIA, NIFK, NOCT, NPPB, NR2F1, ODC1, OTX2, PCMTD1, PDIA4, PDK2, PHLDA2, PLAU, PLAUR, PNP, PPARD, PPIL1, PSAT1, PTX3, PVR, RAB23, RAPH1, RDH10, RND3, RPL26L1, SAMD4A, SDC4, SDF2L1, SEC24A, SEL1L, SELENOK, SELENOS, SEMA7A, SERPINE1, SESN2, SETX, SIAH2, SIRPA, SLC20A2, SLC25A32, SLC30A1, SLC39A14, SLC3A2, SLC5A3, SLC7A1, SLC7A11, SLC7A5, SLC9A1, SLFN5, SMAD6, SOD2, SPC24, SPHK1, SPOCD1, SRF, SRPRB, SRXN1, STARD4, STAT2, STK40, SYVN1, TARS1, TES, TGFB2, TGFBR2, THBS1, TIFA, TMEM158, TMEM164, TMEM41B, TNFRSF10B, TNFRSF12A, TPM4, TPRN, TRAF3, TRIB3, TSC22D4, TUBB3, UAP1, UGDH, VCL, VEGFA, WARS1, WDR4, WIPI1, XBP1, XPOT, YARS1, ZYX

Column: 12864_2017_3996_MOESM2_ESM.xlsx-DE_genes-Unnamed_7
Genes (285): AARS1, ABHD5, ADSS2, AKAP12, AKR7A2, ALDH1B1, ALG2, ANGPTL2, AP1M2, ARPC5L, ASF1B, ASNS, ASPM, ATF4, ATP2A2, ATP2B1, AZIN1, BAG2, BHLHE40, BIRC2, BLOC1S2, BMP4, BPNT1, BRD8, BUB1, BUB1B, C12orf75, CALD1, CCDC174, CCDC51, CCL2, CDC25B, CDC42SE1, CDK2AP2, CHST14, CISD2, CIT, CLDN1, CNN2, CNOT8, COX16, CRB2, CRELD2, CRY1, CTH, CTPS1, CXCL8, CXCR4, CYP20A1, DDB2, DDIT3, DDX21, DERL2, DGCR2, DHRS3, DLG1, DLGAP5, DNAJB11, DNAJB9, DNAJC2, DNAJC3, DRAM1, DSN1, DUSP1, DUSP10, EHD2, EIF1, EIF1B, EIF3J, EMP1, ENAH, ERICH5, ERP44, ERRFI1, ETS1, ETS2, F3, FAS, FEN1, FERMT2, FGF2, FGF5, FHL2, FILIP1L, FLRT2, FOSL1, FST, FZD2, GABARAP, GBP1, GJA1, GLIPR1, GLRX2, GNPNAT1, GOLT1B, GOT1, GPATCH4, GPRC5A, GPRC5B, GTF2A2, H1-10, H2AC11, H2AC4, H2AX, H2BC13, H2BC26, H3C1, H3C13, H3C3, H3C6, H4C1, H4C11, H4C16, H4C2, H4C5, HBP1, HEG1, HERPUD1, HK2, HKDC1, HOOK1, HSP90B1, HSPA2, HSPA5, HYOU1, ICAM1, ID3, IDI1, IGFBP3, IGFBP7, IL18, IL1RAP, INCENP, INPP1, JUNB, KANK2, KIF20A, KIF2C, KNL1, KRT10, KRT33B, KRT34, LAMTOR4, LBH, LDB1, LIG1, LRRC61, LURAP1L, LYAR, MAB21L1, MANF, MAP2K3, MCM5, MCUR1, MEF2A, MIS12, MKI67, MOSPD2, MSANTD3, MT-ATP6, MT-ATP8, MT-ND2, MT-ND4L, MTHFD2, MTSS2, MYADM, NAMPT, NCAPD2, NEDD4, NEK2, NEK6, NFIL3, NFKB1, NFKB2, NFKBIA, NHERF1, NID1, NIFK, NOCT, NOP58, NR2F1, NUMA1, ODC1, OGFRL1, OGT, OTX2, PAFAH1B3, PAK1IP1, PAWR, PDCD4, PDIA4, PHLDA2, PIH1D1, PLAU, PLAUR, PLK1, PNO1, PNP, POLR2A, PPP2R5D, PRPF39, PSAT1, PSPH, PTX3, PUM3, PVR, RAB23, RACGAP1, RAPH1, RIOK1, RND3, RPF2, RPL39, RPP25L, RPP38, RPP40, RPS27, RRP12, RRP15, RSL24D1, RTL8C, SAP130, SDF2L1, SEC24A, SEC24D, SEL1L, SELENOK, SELENOS, SERP1, SERPINE1, SETX, SH3RF2, SIRPA, SIX3, SLC1A5, SLC25A32, SLC30A1, SLC39A14, SLC3A2, SLC41A2, SLC4A7, SLC5A3, SLC7A1, SLC7A11, SLC7A5, SLC9A1, SLFN5, SNAPC1, SOD2, SOX9, SPC24, SPCS3, SPHK1, SRPRB, STAT2, STUB1, SYVN1, TACC3, TARS1, TES, TFRC, TGFB1I1, TGFB2, TIFA, TIGAR, TMEM41B, TNFRSF12A, TPM4, TPT1, TRIB3, TRPC4, TRUB2, TUBA1A, TXNIP, UAP1, UGDH, USO1, VCL, WARS1, XBP1, XPOT, YARS1, ZC3H15, ZNHIT1, ZYX
